Paper: PMC9126294
Gene lists read by software from the paper's tables and supplementary files (Rummagene). Names were converted to human gene symbols, whatever the organism studied; row order is not kept.

Column: ott-15-571.nxml--Genes
Caption: and copy number variants (CNVs) with a panel of 67 clinically relevant cancer genes (**Table 2**)  Targeted Panel Used in This StudyBRCA2FBXW7IDH2MTORRETUGT1A1
Genes (9): ABL1, ALK, CDKN2A, EGFR, FGFR2, JAK2, MTHFR, NOTCH1, ROS1

Column: ott-15-571.nxml--Unnamed_2
Caption: and copy number variants (CNVs) with a panel of 67 clinically relevant cancer genes (**Table 2**)  Targeted Panel Used in This StudyBRCA2FBXW7IDH2MTORRETUGT1A1
Genes (8): AKT1, CTNNB1, CYP1B1, ERBB2, FGFR3, KDR, NPM1, SMAD4

Column: ott-15-571.nxml--Unnamed_3
Caption: and copy number variants (CNVs) with a panel of 67 clinically relevant cancer genes (**Table 2**)  Targeted Panel Used in This StudyBRCA2FBXW7IDH2MTORRETUGT1A1
Genes (9): ALK, CYP2D6, DDR2, FGFR1, FLT3, KIT, MET, NRAS, SMO

Column: ott-15-571.nxml--Unnamed_4
Caption: and copy number variants (CNVs) with a panel of 67 clinically relevant cancer genes (**Table 2**)  Targeted Panel Used in This StudyBRCA2FBXW7IDH2MTORRETUGT1A1
Genes (9): APC, EGFR, FGFR2, GNA11, KRAS, NQO2, NTRK3, RET, SRC

Column: ott-15-571.nxml--Unnamed_5
Caption: and copy number variants (CNVs) with a panel of 67 clinically relevant cancer genes (**Table 2**)  Targeted Panel Used in This StudyBRCA2FBXW7IDH2MTORRETUGT1A1
Genes (9): ARID1A, ERBB2, FGFR3, GNAQ, MAP2K1, MTR, PDGFRA, ROS1, TP53

Column: ott-15-571.nxml--Unnamed_6
Caption: and copy number variants (CNVs) with a panel of 67 clinically relevant cancer genes (**Table 2**)  Targeted Panel Used in This StudyBRCA2FBXW7IDH2MTORRETUGT1A1
Genes (8): ATM, DPYD, ERBB3, HNF1A, KIT, MET, PIK3CA, TSC2

Column: ott-15-571.nxml--Unnamed_7
Caption: and copy number variants (CNVs) with a panel of 67 clinically relevant cancer genes (**Table 2**)  Targeted Panel Used in This StudyBRCA2FBXW7IDH2MTORRETUGT1A1
Genes (7): BRAF, ERBB4, GSTP1, HRAS, MET, MLH1, PTEN

Column: ott-15-571.nxml--Unnamed_8
Caption: and copy number variants (CNVs) with a panel of 67 clinically relevant cancer genes (**Table 2**)  Targeted Panel Used in This StudyBRCA2FBXW7IDH2MTORRETUGT1A1
Genes (7): BRCA1, CDA, ESR1, IDH1, MPL, RAF1, RICTOR

Column: ott-15-571.nxml--Unnamed_9
Caption: and copy number variants (CNVs) with a panel of 67 clinically relevant cancer genes (**Table 2**)  Targeted Panel Used in This StudyBRCA2FBXW7IDH2MTORRETUGT1A1
Genes (6): BRCA2, FBXW7, IDH2, MTOR, RET, UGT1A1
